Gene lists read by software from the paper's tables and supplementary files (Rummagene). Names were converted to human gene symbols, whatever the organism studied; row order is not kept.

Genes (8): RPS11, RPL7, RPLP1, RPS15, RPL18, CARD16, RPS16, RPS3A
Column: 41591_2020_799_MOESM3_ESM.xlsx-Supplementary_Table_6-Unnamed_51
Caption: known lineage markers and previously published datasets (Extended Data Fig. 1e,f and Supplementary Table **3**)  Supplementary Tables 3–10

Genes (7): RPL39, PTPRC, RPL30, RPS10, RPL22, RPL18A, RPL41
Column: 41591_2020_799_MOESM3_ESM.xlsx-Supplementary_Table_6-Unnamed_52
Caption: known lineage markers and previously published datasets (Extended Data Fig. 1e,f and Supplementary Table **3**)  Supplementary Tables 3–10

Genes (7): FAU, RPS28, MYL12A, TYMP, TOMM7, RPS7, RPS20
Column: 41591_2020_799_MOESM3_ESM.xlsx-Supplementary_Table_6-Unnamed_53
Caption: known lineage markers and previously published datasets (Extended Data Fig. 1e,f and Supplementary Table **3**)  Supplementary Tables 3–10

Genes (7): RPS2, RPS20, RPL35, RPS3A, RPL23A, RPS28, RPS10
Column: 41591_2020_799_MOESM3_ESM.xlsx-Supplementary_Table_6-Unnamed_54
Caption: known lineage markers and previously published datasets (Extended Data Fig. 1e,f and Supplementary Table **3**)  Supplementary Tables 3–10

Genes (6): RPL10, RPS9, RPL39, RPS3A, RPL5, RPS11
Column: 41591_2020_799_MOESM3_ESM.xlsx-Supplementary_Table_6-Unnamed_55
Caption: known lineage markers and previously published datasets (Extended Data Fig. 1e,f and Supplementary Table **3**)  Supplementary Tables 3–10

Genes (6): RPL23A, RPS3A, RPL36, RPL6, RPL7, RPL9
Column: 41591_2020_799_MOESM3_ESM.xlsx-Supplementary_Table_6-Unnamed_56
Caption: known lineage markers and previously published datasets (Extended Data Fig. 1e,f and Supplementary Table **3**)  Supplementary Tables 3–10

Genes (9): GZMB, GNPTAB, CST7, PRF1, CD52, ADGRG1, HLA-DQB1, B2M, GZMH
Column: 41591_2020_799_MOESM3_ESM.xlsx-Supplmentary_Table_8-Unnamed_1
Caption: known lineage markers and previously published datasets (Extended Data Fig. 1e,f and Supplementary Table **3**)  Supplementary Tables 3–10

Genes (7): GZMH, PRSS23, CCL5, HLA-DPB1, GZMB, S100A4, CST7
Column: 41591_2020_799_MOESM3_ESM.xlsx-Supplmentary_Table_8-Unnamed_2
Caption: known lineage markers and previously published datasets (Extended Data Fig. 1e,f and Supplementary Table **3**)  Supplementary Tables 3–10

Genes (6): KLRD1, GNLY, GZMB, GZMA, KLF6, HLA-DPA1
Column: 41591_2020_799_MOESM3_ESM.xlsx-Supplmentary_Table_8-Unnamed_3
Caption: known lineage markers and previously published datasets (Extended Data Fig. 1e,f and Supplementary Table **3**)  Supplementary Tables 3–10

Genes (6): GNLY, FGFBP2, ANXA1, NKG7, KLRD1, CD74
Column: 41591_2020_799_MOESM3_ESM.xlsx-Supplmentary_Table_8-Unnamed_4
Caption: known lineage markers and previously published datasets (Extended Data Fig. 1e,f and Supplementary Table **3**)  Supplementary Tables 3–10

Genes (5): HLA-DRA, B2M, ITGB1, FGFBP2, NKG7
Column: 41591_2020_799_MOESM3_ESM.xlsx-Supplmentary_Table_8-Unnamed_5
Caption: known lineage markers and previously published datasets (Extended Data Fig. 1e,f and Supplementary Table **3**)  Supplementary Tables 3–10

Genes (5): HLA-DQA1, PRF1, GZMH, FGFBP2, SYNE2
Column: 41591_2020_799_MOESM3_ESM.xlsx-Supplmentary_Table_8-Unnamed_6
Caption: known lineage markers and previously published datasets (Extended Data Fig. 1e,f and Supplementary Table **3**)  Supplementary Tables 3–10

Genes (1109): GSK3B, HJV, ARHGDIG, EIF2AK4, FLT3, CAMP, PDE4B, IL18, OPRM1, TWIST1, MTG1, CXCL10, TNFRSF12A, TARBP2, BCL6, FOS, YBX3, ATF1, MDC1, CD244, TAF4, IKBKE, TNC, RARA, ERBB3, FTL, TRPM7, YAP1, TAF9, MYC, DOCK8, DCN, VEGFC, SRSF1, WASF1, MBTD1, DMP1, NRP2, SLPI, AP3B1, FERMT3, CARM1, CHCHD2, TMSB4X, LRP1, CACTIN, TLR8, ARID4B, S1PR2, RFX3, THY1, CHRNA7, CLEC4M, ANG, IFIH1, CORT, PBX1, TNFSF4, SOCS1, MAP2K4, NFKB1, PTGS1, BCO1, TRD, RBM5, TBK1, BHLHA15, STAR, NAALADL2, ABCA4, ALB, IRF3, ING1, TGFB1, NOD2, ITGAX, ST8SIA1, MYCN, ATF3, SLC18A2, SNX17, MMP1, BAG1, PURA, FTH1, OLR1, TSC2, LITAF, NR6A1, RNF128, CNOT7, GPX1, HSF2, HBEGF, TGM2, SRF, HOXA5, PPP3CB, TAF5, CD200, RIPK2, EBI3, KLRD1, NEUROG1, CD86, SMARCA4, BACH1, STAT5A, TCF7L2, FAS, TSC22D3, CD180, CDKN1A, FOXA1, ISCU, MAPK1, NPM1, TET2, LIMS1, HMGB1, RHOJ, LTB4R, RC3H1, NRP1, PML, PPP2CA, TAF6, SLC29A1, LAMA5, PLK4, CLDN2, NEU3, TAPBP, PRL, MAP3K14, CD44, CCR1, IFNA2, GNB2, LMO2, PSMB9, AGER, MRTFA, SMAD4, SCIN, FSHR, LTF, EGFR, BMP10, HOXA11, RNASE1, IL1A, VGLL3, SPP1, FGF10, SALL4, PPT1, FILIP1, USP18, ITGA9, NODAL, TBP, IL2, CD40LG, KLHL21, BIRC5, RPS19, RETN, CARD9, SNAI2, CR2, ELF1, SELPLG, MXD3, HOXA9, GLI1, BCL2L11, PACS2, IGF1, CRTC1, GPR39, MNT, IL17RA, EIF4G2, CDK5R1, IL15, TNFSF13B, TLR7, DEPTOR, ADAM9, BCL10, PLG, RFXANK, LAMTOR5, ZBTB7B, BMP7, LIPE, HRG, MAP3K7, NEIL2, SASH1, BECN1, LRP8, NLRC5, CYP1A1, IGF1R, ZBTB32, KCNN4, ACAT1, HEXIM1, IL6R, MDM4, IGF2BP1, TERT, RUNX1, CEBPA, IL7, KLF13, CDK2, TLE1, HFE, LCN2, VPS18, IFNB1, DNAJA2, STOX1, TCF3, INSIG1, EPOR, DACH1, FCER1G, NR3C1, HAND2, MAS1, VCAN, MYD88, CD46, SAFB2, MTPN, AP1M1, CCL4, GNLY, CD5, IL22, ODC1, CTSD, IRF5, FGF19, ZC3H12A, PAEP, ITGAM, LAMP1, ACKR2, IFNL1, UFD1, PAX3, PLCL1, KLF2, MYOC, BDNF, HIVEP3, NCSTN, TRAF3IP2, PRNP, TAB1, PPM1A, TNFSF10, BMP2, CHST15, IL17F, TF, FASLG, RIGI, ITGB4, LSP1, RAD21, FEV, TRAF2, NFYA, LYL1, PRPF4, CSF1, ITGA4, HES1, IPMK, P2RY12, PIK3CD, CLDN7, STK38L, SRY, IREB2, PLAA, DCTN4, ELK1, MCOLN2, CXCL3, TYR, PLAUR, PRMT1, MAPK3, IL13, MGAT5, SRSF6, LTA, GCNT1, KLF3, LEPR, JAK3, SDC2, DDX17, NCR3, NFE2, IFNAR1, NKX2-5, APOE, RORC, CD2, HOXD10, SELP, TAL1, CEBPE, EEF1A2, PAX7, PDCD4, MRGPRX2, INSR, B4GALT6, DICER1, TLR3, MAPK9, TFAP2D, GAB1, IL9, BSCL2, CNR2, ZNF613, MTA2, TGFB1I1, USF2, TCF4, TIGIT, IL27, PPP4C, EIF2AK2, DHX9, NAB2, HMOX1, ILK, SIN3A, LNX2, UPF2, SET, MCF2, KDM6B, GFAP, IL10, NHERF1, PTPRC, KLRB1, FBXO42, SEMA4D, CHI3L1, TRIM28, WWP2, IL4I1, ZYX, EDN3, TBX21, BTK, PGR, FLI1, CYLD, AIP, ITGA5, PDIA3, EDN1, NOD1, PTGER4, SPRY1, ACOX1, NEK6, CBFB, IK, STAT6, GAB2, MRC1, OSM, LGALS1, TNFAIP2, ETS1, TRIB3, HNF1B, ERG, BAK1, MITF, IL9R, IFNG, YBX1, B2M, BMPR1A, CMIP, KRAS, NFIL3, MUC1, KLRC2, NFKBIA, RXRB, POU2AF1, NQO1, TXN, TRPV1, C3, IL12B, B4GALNT1, HSP90B1, RNASEH2A, HERC5, ACKR3, HOXA7, NFE2L2, NSD2, CLEC11A, TREM2, MDK, CUX1, RUVBL1, ERAP1, ELF4, IRF2, BHLHE40, IRF7, CCL3, FOSB, PRDM5, TPP2, TCIRG1, DMRT1, FCGR2A, UBE2V2, BTRC, ESR1, JUNB, IL1R1, AIRE, DISC1, BCL11B, SPHK1, TAF12, JUND, ACVRL1, POLR3G, MLANA, PLAU, ACO1, FCGR2B, CD47, CDKN2A, AVP, DGCR8, NOTCH1, WWTR1, SYK, IL2RG, IL17A, PTEN, JAK2, VIM, MAF1, S100A4, BRD2, PRKAG3, FYN, DYSF, DAZ2, PF4, SSBP1, PIM1, GLI2, SCARB1, GATA1, BARX2, RHO, SP1, ICMT, PPIF, ZNF106, CYP27B1, EIF2B2, CAT, MYDGF, PNPT1, AP2M1, CTLA4, SIRT1, GATA3, XBP1, UCN, TRB, NCR2, APP, IFI16, IL25, EEF1A1, CALCA, IL15RA, SARM1, DDIT3, PAF1, RB1, IL2RB, TREM1, BATF, JAG1, RXRA, NF1, MERTK, BMPR2, FLNA, SMAD2, SIRPA, ST6GALNAC1, STAT2, CARD8, NELFB, RAD9A, ZBTB16, SAA1, RFX5, TCL1A, CC2D1A, IL5, MYBL2, H1-2, CTNNB1, IL36B, ITGA2, ZNF382, SIPA1, FN1, RFX4, MMP14, NONO, ARFGEF2, ABCB7, RFX1, RNASE2, PTX3, RETNLB, TMPRSS6, SOX2, APEX1, SERPINE2, RAG1, PRKAA2, ABCA1, TGFBR2, TAP1, DDX4, SETDB1, MXI1, ICOS, TCF7, NKX2-3, FGR, NFKB2, EHD1, FOSL1, CCND1, CSF3, TNFRSF9, EZH2, NRAS, VIPR1, TNFRSF1A, TCFL5, CD274, CLIC4, XRN2, RAG2, PLN, VCL, COPS5, GDF2, IL6ST, MECP2, CREB3L4, LASP1, PDX1, MSC, IL22RA2, PRKAA1, ERVW-1, PRKG1, ADAM15, CD70, SMC3, PRKACA, STK40, SSRP1, TICAM2, S1PR1, IRAK1, FGF2, ARNT, ULBP2, HDAC5, DPY30, SMPD1, APOB, SCX, MLH1, EOMES, IRF1, TNNI3, STAT5B, KMT5B, FLT1, TXK, ZEB2, GATA2, TNFRSF4, JAK1, CYP1B1, TIMP1, RELB, AP2A1, RFXAP, MTA3, ASAH1, FABP5, HOXA3, KDR, LMNB1, SUMO3, RUBCN, TIRAP, NFAT5, AGT, CREBBP, TFAP4, RACK1, SHC1, MCAM, LCAT, AFAP1, FAM3B, BCL2, LRRC26, POMC, HLA-DQB1, RARRES2, PRSS3, MTTP, BMPER, RAC2, KAT2B, CD226, PTGDR2, PDE5A, CD14, TSLP, TNFRSF18, UCHL1, SMAD5, SPIB, CCL5, PLCG2, ADCYAP1, ADIPOR1, HOXA4, NR2F1, S100A10, CXCL12, VTN, ULK4, CAPN3, FHL2, FBXL5, CUZD1, AP2B1, PLAAT4, TFEB, GMFG, CCL2, PLCL2, LONP1, TFAP2B, VAV2, MIF, PTPRJ, KRT17, OSCAR, AIMP1, ARRB2, HNRNPAB, S100P, TLR6, BCO2, IL21, PLK2, SIM1, SOD1, CHUK, FCER2, SOX9, SMAD1, SH3KBP1, PLA2R1, TFRC, NTRK1, THRAP3, TANK, NBN, MAP3K3, LIMS2, TRG, VCP, YY1, NTN1, ANXA1, HIF1A, OGA, HIC1, PAX4, NKX2-1, ZBED6, ANPEP, GDF9, PRKRA, CREB1, ECM1, TRIL, REL, PARP9, PLP2, PHB2, PTGS2, IFNGR1, TAC1, DUSP5, VHL, AKT1, IL4R, CLTC, POR, WDTC1, RB1CC1, NR4A1, SPHK2, SATB1, SBDS, NGF, RELA, RNASEH2B, BCL3, IL18RAP, JAG2, CXCL2, IKBKB, TNFSF13, ATG7, GTF2B, CXCR2, USF1, IL32, CEBPB, LEP, ICAM1, CCN1, GH1, ARID4A, DOT1L, IGFBP3, CELA1, EPO, SNCA, HPGDS, LYN, TRAF4, TSC1, RANBP10, SMAD3, MOG, PRKD1, CD9, PARG, SAMHD1, MARK2, RARB, WNT4, CARD11, TLN1, PPP1R13L, CD69, MAP2K1, MAFK, CLEC4G, SND1, CRKL, CLEC2A, ARF6, IRAK3, CCND3, CBFA2T3, CRTAM, IFNA4, CIITA, NAA10, ULBP1, TRADD, JMJD1C, IL21R, PRKCA, CSF2, SIN3B, MDGA2, C5, BMP4, FTMT, NR1H2, LTBP4, INPP5D, TNFSF11, ZBTB33, IL2RA, CTCF, ZXDC, ATF5, PPP3CA, MAP2K5, GAPDH, GNAI2, NCF1, PSEN2, KITLG, PIAS3, CDH17, NFKBIB, STAT1, ELF5, RAF1, RCE1, SYVN1, CCR5, FOXP3, ZFPM1, FOXO1, GPNMB, MAX, NET1, CLOCK, ANGPT1, RPSA, PKM, ABCG1, MLX, TWIST2, IL27RA, ADORA3, ZAP70, H2AX, BTNL2, PIK3R1, MMP9, NFYC, AKT2, PTMA, CCL3L3, IL11RA, SFTPA1, DAB2IP, TLR5, BMP6, IL1B, EP300, AHI1, NLRP3, OPRD1, TNFRSF8, MEOX2, PDCD1, PDGFB, PRKCD, CCN5, IRF8, TAF10, SLC6A3, SLC4A1, NR1H3, ITGB2, HLA-G, TRIM37, ISG15, TYROBP, STAT3, SLC48A1, VAV3, RFX2, PALLD, ITGA7, ACTG1, TLR4, ATP2A2, MRTFB, CDC42, CCDC134, TP73, MSH2, HOXA10, TP53, GDNF, F2RL3, ADAMTS12, NKX3-1, BMP15, BCOR, RORA, IL11, TFAP2C, PELI1, DNMT3B, ACVR1, ACVR2A, SUPT16H, TONSL, TRH, PGRMC1, CD38, NOG, SMTNL1, PRKCI, CDK9, ARNT2, ETV6, C3AR1, SLC9A3, HSD11B1, ZC3H14, TOB1, PIK3CG, IL3, ID2, GIPC1, EGR1, EIF3M, DUSP14, DIRAS3, PER1, MXD4, NANOG, ERBB2, SUMO2, HNF4A, FOXN1, DDX5, HMGA2, IL12A, ILF3, DLL4, CD5L, TIMP3, HSPA5, STXBP4, SFTPC, VIPR2, IL36A, CTSG, STK11, GNB1, RUNX1T1, PHF8, MAVS, FOXL2, NFYB, ATE1, RIPK1, LCK, SETX, SLC6A2, RASSF1, PPP2R5C, ARL16, CDH1, CYBB, CACNA1C, BAX, LGALS9, TICAM1, SAFB, HSF1, ENG, SOX11, BMPR1B, EBF1, CASP14, FZD9, NME3, CCL11, CLCN5, PARK7, TFF3, MMP13, CXCL5, GFI1B, PRDM1, NUBP1, IL4, CCL1, TLR9, STING1, PFN1, CD209, HIPK2, IL10RA, HRAS, EGF, VEGFA, LIF, CCL18, NXF1, IFNLR1, CCR2, CXCR4, IL1RN, SPI1, PLA2G2E, NPLOC4, A2M, STAT4, RET, CGAS, NBEAL2, GNAI3, MAP2K7, NPC2, IRF4, CTSS, NSD1, TNF, BRCA1, TOX, TNFRSF13C, POU2F2, CTDSPL2, SOX4, LGALS8, CD81, TRPV4, VAV1, RAP1B, FGFR3, PRKCQ, IFI30, DNAJB1, HNRNPU, ATM, NEDD9, PRAME, SPRY2, MPZ, PGF, HGF, ATP8A2, CXCL16, MSR1, TWSG1, IL6, ETV5, PSEN1, APC, RDH8, CRP, ZMPSTE24, KDM2B, SMAD7, DDX3X, WT1, MEF2C, NOS2, PTGES, DRAP1, ADAM8, TNFSF14, NCOA2, NLRP12, ID3, LIMA1, SOX10, ITK, CD28, CD40, CISH, TP63, NCR1, JUN, MTF1, MMP12, LY6E, BCL6B, RTKN, F2, CST5, IRF9, TAF1, ADAM10, CXCL8, GAL3ST1, CREB3, VIP
Column: 41591_2020_799_MOESM3_ESM.xlsx-Supplementary_Table_9_2-Supplementary_Table_9
Caption: known lineage markers and previously published datasets (Extended Data Fig. 1e,f and Supplementary Table **3**)  Supplementary Tables 3–10

Genes (1210): ATG12, ATP6AP2, MAPRE2, CSNK1D, HSP90B1, RPL9, PCNP, BLOC1S1, SH3GLB1, SNRPD1, RPL10A, MAP1LC3B, ILF3, POLE3, IL16, NMRK1, NONO, IRF2BP2, HNRNPK, SNRPG, CCDC66, AHNAK, BRWD1, CCDC88C, NDUFA6, ANKRD42, SLC38A1, ATF6, H1-3, ZDHHC20, CEP85L, ILF2, LPGAT1, PTPN4, CYLD, CD74, CAMLG, C11orf21, SASH3, GGNBP2, ARL2BP, ACTR3, ANP32A, SAMD9, BRD2, MYO1G, TNF, CNOT4, GLIPR1, EPRS1, SRSF2, TCF25, GBP1, NDUFA13, MX1, CCNG1, DOCK11, SPTY2D1, TTC14, DUSP1, CASP8, CD63, ARHGEF6, COTL1, SSR1, PCGF5, EPSTI1, UBB, ANAPC11, RCN2, CCND3, RIOK3, TMSB4X, KMT2E, OFD1, IER2, GADD45GIP1, SEPTIN9, SEC61B, EEF1D, ACBD5, CCDC69, ITM2B, COX17, CDC50A, CLEC2B, MTIF3, PTP4A1, PSMA5, IDH2, COPS9, TSPO, BUD31, RNF216, MIA3, PDIA6, RAB14, SAMD9L, RPL14, LYAR, TSEN54, DUT, ZRANB2, DSTN, MED15, SMG1, LBR, BIRC6, H1-4, GLUL, RPS4X, EIF2S2, NDUFB9, GNPTAB, OCIAD1, EIF2AK1, PGK1, ZC3H15, DNAJB14, UQCRH, CAST, EIF5B, SOD1, GIT2, NDUFA12, BTG3, RORA, MT-CO3, PPP1CA, NDUFB2, COPS6, GATA3, RAB10, STK17B, CAPN2, TRIR, SEC31B, RBM39, LPXN, CSRNP1, HLA-DQB1, UBXN4, OST4, YME1L1, COX6A1, ASAH1, TCIRG1, RBCK1, SF3B1, CD160, XAF1, LTAP1, DCTN3, PYHIN1, TUT7, TMEM14B, ZNF91, GMFG, EEF2, ALOX5AP, NSRP1, TMED9, CD8B, LPIN2, PNRC1, RAB37, CKLF, ARL14EP, TUBA1B, ZNF331, SPCS1, ATP11B, MYLIP, METTL26, NUCKS1, CAMK4, NAA50, RNF168, GNG5, CAP1, ARPC5, NOP58, SKAP1, FBXO11, LMAN2, STK10, SVIP, SLC44A2, CTDSPL2, MRPL34, IL7R, ZFP36L2, IFI44L, SMCHD1, GADD45B, CARD16, SH3BP5, APBB1IP, RPS5, MAN1A2, GNAS, MPC1, TMX1, ATP2B4, SRSF3, SRRM1, PHACTR2, SHISA5, EIF4G2, SOS1, CUL1, SNRNP200, TXNIP, HLA-DPB1, CHURC1, IVNS1ABP, TTC19, CXCL8, ETNK1, ETFB, HDAC1, TMEM50A, TKT, KLRD1, JUND, RACK1, TASOR, SMARCE1, VCL, RTF2, RPS29, FOSB, LSM3, RPL18A, SRGN, KLF6, KTN1, RASGRP2, RPL5, PRNP, RPS10, PPP2CA, EIF4A1, SQSTM1, PTPRCAP, RGS1, DDX3X, SRSF5, CCSER2, DEF6, KMT2C, MSL2, RPL19, IFI27, KHDRBS1, THOC2, PRR13, CST7, CD226, SERPINB1, CHMP5, SUMF2, TLE5, ERH, RPS27A, TCEA1, COMMD1, U2SURP, REL, GOLGA4, H3-5, RAB5A, STAG2, ATOSA, ATF4, CIRBP, CYP20A1, CDKN2D, GZMM, USP1, TMF1, S100A8, PARP8, GZMA, RPL21, SNRPC, PRDX2, DECR1, ZC3H13, CCAR1, PPM1K, C6orf62, VPS13C, FAM204A, SLC38A2, PDCD10, RBM17, RPS7, SSU72, XBP1, OLA1, MICOS10, STARD7, GZMB, PRKCH, BCAP31, ATG3, PRSS23, H3-3B, STMP1, CLIP1, REEP5, DYNLL2, F2R, FKBP5, NR4A2, CNOT2, DDX17, C1orf56, ERO1A, CDC42, LUC7L3, UBE2F, SAMD3, CCL5, NAA38, RBM38, RPL35, SRSF4, PTPRC, RAP1B, WIPF1, CEP350, TRAF3IP3, HLA-G, DDT, SELENOS, SYF2, TNRC6B, PEBP1, ANXA1, DAZAP1, ACIN1, RPL41, PCBP1, ORMDL3, DDX18, PDE4D, SAR1A, HNRNPR, CSNK1A1, MYO1F, ZNF800, RPL13, MT-CO1, UBTF, MT2A, EIF2AK2, SPN, OXNAD1, PTPN6, NMRAL1, LASP1, PTPN1, BZW1, UBE2Q2, SNRPB2, DEK, SLC25A36, ZMYND11, GBP2, KIAA1143, SDHB, ID2, RAB8A, C16orf54, TPR, ISCU, ARPC4, ARID4B, SFT2D1, EP300, LY6E, RNASET2, C11orf58, ELMO1, FCMR, RPS11, TYROBP, CD244, ITPR2, RAP1A, NBEAL1, ERGIC3, SMAP2, PRKCQ, ELOB, ASCC3, MTPN, CTSB, ANXA2, UBE2D2, RPL37, ETF1, S100A11, RO60, PLAAT4, COX7B, KDM6A, ZCRB1, CNOT1, SEC61A1, PGGHG, TTC17, STAT4, MESD, CD7, LAMTOR1, DDIT3, CD3E, ZBTB1, CXCR4, RHOA, DNTTIP2, COXFA4, HSD17B11, APLP2, RPL10, ARHGAP9, KLF10, TMEM258, PCMTD1, SNRPE, CITED2, CD84, GNLY, YBX1, SUPT16H, RER1, SBDS, GAPDH, MAF, USP36, ENO1, BTN3A2, NOLC1, DNAJB6, N4BP2L2, RPL13A, B2M, POLR2F, AZIN1, ARHGEF1, ZBTB44, LYZ, ATF7IP2, ANKRD36C, FCRL6, PRP4K, TPP2, CEBPZ, ADD1, RABGGTB, SSR2, GNB2, CHIC2, PFDN4, ATXN1, DPP7, FLI1, ISG20, KAT6A, COQ10B, CTSC, FMNL1, TMC8, BECN1, ZEB2, XPO1, TTC39C, LNPEP, SMAP1, CALR, EEF1B2, IKZF2, TMC6, TMBIM6, IARS2, DDX21, CALM3, CDK5RAP3, IDI1, ITGB2, TCP1, NFKBIZ, AMD1, CCDC107, FOXN3, MMADHC, TIPIN, RPL26, ARPC5L, PIM1, KRR1, CNTRL, ATP5MK, ITGB1BP1, GPI, SP100, HLA-C, PPIG, ANXA11, SPTBN1, CD6, LSM6, HELZ, DOCK10, ENY2, MOB1A, H2AJ, SEPTIN7, XRN2, SSNA1, ATP5IF1, KLF12, ATP5PF, SPOCK2, MARCHF6, SET, TIAL1, XRCC5, LYST, RAB8B, OSTC, ADAM10, LCP1, RNF19A, LBH, H2AC20, ZNF394, MRPS34, MT-ND3, TENT5C, SH2D1A, UXT, EID1, HERPUD2, PNISR, TMEM170A, RTF1, XCL2, APPL1, ADGRG1, FYTTD1, SYNCRIP, SPATA13, ACTB, RAB29, RPL28, RPL22, SPAG9, SPON2, DYNC1H1, RBX1, PPP6R3, RBM6, ERP29, MYDGF, DNAJB11, PSMA3, FNBP4, LGALS8, SMARCC2, RPS3, NHERF1, BRK1, SERTAD1, CD55, ATRAID, PLAC8, PDIA3, DBI, RASSF1, ABLIM1, PFN1, PTPN11, LGALS3, FOSL2, CELF2, C1GALT1, CHD8, COX6C, VAMP5, SYTL1, BLOC1S2, ATL3, MDFIC, SYTL3, CD247, ZBTB38, SLC25A5, MCL1, FERMT3, BTG2, RPS28, SEC62, SRPK2, RUNX3, PAG1, STRAP, ACLY, POLR2G, PRMT2, GNG2, TSC22D3, PAIP2, MT-ND1, MSN, BIRC2, ATP5ME, S100A9, GTF2F1, NDUFB4, SERF2, PIP4K2A, GPSM3, EIF1AX, BBLN, UBXN1, RNF7, MOAP1, EIF1B, DNAJC8, ATP5MF, CD47, SHFL, ACTG1, ANXA4, PSTPIP1, ARHGAP45, TRAF5, B4GALT1, CCT2, IFNAR2, ATF7IP, MDH2, TNFAIP3, IFNG, IRF7, CCNH, RPL4, TOB1, HINT1, ARB2A, HCLS1, TMEM219, KLF2, UPP1, APOBEC3G, TMPO, SLC71A1, BAZ2A, UBC, RPS14, GSDMD, DAP3, PRKAR1A, SLC2A3, ZFP36, USP48, SHOC2, VPS36, FGFR1OP2, WDR82, PSMD2, ITK, CCDC59, NDUFA2, NDUFB1, UBA3, GBP4, ITGAL, TMA7, IFI6, EMB, MAP3K8, AP2M1, NAP1L1, SIGIRR, CSNK1G3, HNRNPH1, VPS37B, KBTBD2, ACTR1B, UFD1, RLF, GTF2A2, PLIN2, HSP90AA1, NDUFC1, INPP5D, KLF9, PBXIP1, PIN1, SETD5, CHST12, ESCO1, RSBN1L, FBXW7, CIB1, VIM, NEDD8, NUDT21, PPP1R2, RPS15, SOD2, GABARAPL2, LDHB, ACADVL, PHF11, RASSF5, NRBP1, PPP4R3A, PPIB, ANKLE2, STXBP5, PPP1R18, ENSA, CTSS, KIF2A, ATP5PB, RFC1, SRSF7, ADCY7, ILKAP, VPS26A, SARAF, RBM8A, SNRPD3, SETX, CALM2, LAMTOR4, MRFAP1L1, S100B, TRABD, JMJD1C, TPI1, WSB1, OGA, NACA2, HSPE1, STOM, SP140, SRP14, TIGIT, EIF3H, RNF114, ENC1, SORL1, SFT2D2, KRT10, CMPK1, C9orf78, PA2G4, THRAP3, PRKAR2A, EIF1, INPP4B, PPHLN1, ANAPC5, SEC61G, MORF4L1, ATP5F1C, BDP1, LCP2, IL10RA, EWSR1, CCNL1, ABI1, CASP1, MIF, PHF3, POLR2A, HNRNPF, BAZ1B, ATP5MC3, ZAP70, UCP2, NICOL1, PER1, UQCR10, POLR2C, EAPP, SRRT, MT1E, IRF1, PIK3IP1, CD3D, RSRC1, MARCHF7, VEZF1, STK26, G3BP1, COX16, TLN1, PARK7, PSPC1, ANKRD44, PTTG1IP, CRBN, CD52, DERL2, UQCRQ, TMEM70, CAPRIN1, FKBP11, RBM26, VCP, TAPBP, ATP5PO, NOP10, SLBP, C1QBP, NDFIP1, BHLHE40, CSKMT, PAXX, DNAJC3, SRP72, ST3GAL1, SELL, ZNF451, COPS5, ARHGDIA, GPX4, TAF7, SRSF9, PARP14, PUM2, MYL12A, C19orf53, PHB2, URI1, AFG3L2, MYO5A, SPTAN1, IL2RB, PPDPF, PSMA4, BIN1, JUN, NDUFB6, DDX39B, SMDT1, COX7C, USP9X, TNFRSF14, S100A4, DYNLL1, SUZ12, CDK17, APOL6, ZKSCAN1, PPP1R15A, ASH1L, YTHDC1, EHD1, RHOH, CANX, PSMD7, ARID4A, SPEN, U2AF1, SLFN5, MT-ND4, RPL29, MPHOSPH8, CD37, RAC2, ETS1, ZNF644, PATL2, C1orf21, DYNLT1, TRANK1, IK, HLA-DPA1, NKG7, GUK1, RPLP1, MDM2, TSNAX, TMED10, ISG15, NSA2, HCST, PRKDC, RSRP1, DDX6, CYRIB, PRELID3B, RBM33, NDUFB7, CLIC1, OGT, CD96, PLEK, PSMA6, CYBA, CYCS, TSPAN32, DDX5, PDS5A, TERF2IP, PRKCB, IFRD1, CCT4, SDF4, CCDC186, IFNGR1, MEAF6, AIP, ELF1, NACA, H4C3, STING1, TOP2B, RBMX, GPR65, UBE2L3, CCNDBP1, SERBP1, SERP1, SUPT5H, MBP, GIMAP7, ARHGAP15, PRR5L, SBNO1, CTSW, NDUFS7, LDHA, MRPL41, EIF2A, TUBB4B, WTAP, MYH9, PGLS, HLA-DRB1, FBXW5, HSPA5, KARS1, CCL4, USP47, ATRX, NUB1, SH3BGRL3, LEPROTL1, CD164, RPL30, SELENOK, PAPOLA, CD8A, AKIRIN1, MYBL1, XRCC6, RGS10, RECQL, HIPK1, RPAIN, POLR2L, PRDM1, ADD3, CD69, MT-ATP6, DNAJB1, TRAPPC1, CORO1A, TAGLN2, TRAT1, PRF1, KMT2A, CCL3, MRPS21, RAC1, IL32, COX7A2, TPT1, UQCRC2, RESF1, ATP6V0B, ZNF276, MRPL33, BOD1L1, LAPTM5, ARRDC3, ACAP1, EIF2S3, TOX4, CDC42SE1, RNF44, M6PR, POLR2B, PSMB9, ELOVL5, FOS, SUGP2, ZFAND5, EIF3K, CSTB, UBR2, EIF4A2, UBE2J1, SLC25A3, CLK1, CACYBP, MYSM1, TXN2, COMMD8, RHOC, TMSB10, RPL7, FBL, PSME3IP1, HSPA8, HNRNPU, TAOK1, RPSA2, HECA, TAGAP, HMGB1, SMC3, JAML, ATP5MG, EZR, NFE2L2, RPS27, SCAF11, SP140L, TMEM59, IFI44, HMGN3, POLR1D, ATP5F1E, SNRPB, ERAP2, DRAP1, SATB1, PPP1CB, RPN1, EIF3E, PTMA, SAMSN1, DR1, ZFAND2A, SEC63, USP15, NCOA3, HBP1, TOR1AIP1, UGP2, GCC2, NIPBL, ARHGAP4, GOLM2, GRPEL1, SKP1, RAN, CEP78, CYTH1, TUBA4A, RPLP0, MAT2B, SEPTIN1, CD5, NDUFB11, LTB, AKNA, S1PR5, RASGRP1, SFPQ, SIVA1, YPEL5, RAB6A, RALBP1, MRPL57, TLK1, HEXIM1, ADSS2, TTC3, IFITM3, BPTF, HSH2D, CCND2, CASP4, SPSB3, MAGOH, RNF149, HLA-B, PTEN, ZNF90, PMAIP1, SAFB2, RPL3, RWDD1, CCDC167, CD48, ZMYM5, RPL23A, RPL37A, POLR3GL, CCT6A, TBCC, EIF3I, SELPLG, CD2, IL1B, LSM5, TBCA, RPS12, CEP57, TPM4, PICALM, PPP1CC, H3-3A, RSRC2, NR3C1, OSBPL8, ROMO1, DIP2A, GIMAP4, KCTD20, NDUFS5, ODC1, CYTIP, RPL39, RPS13, DHX36, FLNA, PTGER4, SRP9, OSER1, BCCIP, SPCS2, DNAJA1, SRSF6, FIP1L1, ADIPOR1, RPL27A, KPNB1, CPT1A, GLIPR2, MATK, RAD21, TGFBR3, ARF6, DDX39A, TUBA1A, PCM1, PTPN2, YWHAQ, HMGB2, ATM, MIEN1, HLA-F, ZNF655, KDM2A, ZC3HAV1, EVI2A, ZNF622, FCER1G, SAT1, RPL36AL, SEC11A, NFATC2, FIS1, ZNF22, SNRPA, PDIA4, JUNB, BUB3, IFI27L2, ARCN1, HOPX, CTNNB1, RBBP7, AIMP1, SNRNP27, NFKBIA, NLRP1, PHF20, KLF3, MDM4, COPE, RPL18, ARIH2, COX5B, IER5, EMP3, NCOR1, RPS23, EXOC5, ARLN, CEP290, PET100, HSP90AB1, PSIP1, BST2, PRDX1, TANK
Column: 41591_2020_799_MOESM3_ESM.xlsx-Supplementary_Table_10_1-Unnamed_5
Caption: known lineage markers and previously published datasets (Extended Data Fig. 1e,f and Supplementary Table **3**)  Supplementary Tables 3–10

Genes (202): TYMS, DDX5, RAN, H2AZ1, SNRPB, ATP5F1B, CORO1A, ZFP36, SMC4, XRCC5, DECR1, DDIT4, DYNLL1, H2AC17, CFL1, SKA2, STMN1, CCNA2, PPP1CA, LSM3, COX6B1, RPL21, ARHGDIB, TXNDC17, HMGN2, RBX1, CHCHD2, CCDC167, PAICS, FBXW7, IFI27, PSMA5, JUNB, NDUFB6, ACTG1, DENND2D, LMNB1, SH2D1A, DBI, HSPD1, RPA3, CSNK1G3, CALM3, ANXA5, HNRNPD, ACTR3, CHI3L2, DUSP1, NDUFB3, SNRPG, SNRPE, VIM, COX7B, CBX5, TOP2A, ASPM, KMT2E, CBX3, PRDX3, JPT1, TPM4, ANP32E, SYNE1, TK1, COX5A, MAN1A2, HMGA1, PIK3R1, MYL6, FCGR3A, MCM6, NASP, KLRG1, DNAJC9, CKS2, TIGIT, PSMA6, LDHB, ARPC5, RRM1, MRPL13, CDCA7, CXCR4, PFN1, CACYBP, ENO1, SLC25A5, COX6A1, TXNIP, CLTA, UQCRQ, ZNF331, BIRC5, PRIM1, DEK, H1-2, FAM111B, H1-3, PSME2, ANKRD12, JUN, MCM7, CCT8, SEPTIN6, CENPE, FBXO5, HNRNPF, EZH2, ACTB, DLGAP5, PPM1G, SLBP, COX8A, CCT5, CAPZA1, PSMB2, PSMB8, PSMA4, IDH2, MKI67, COTL1, CNN2, FANCI, CENPU, NMI, LIMS1, H2AZ2, TUBA1B, ATP5MC3, PPIA, NDUFB1, TPX2, DUT, RRM2, GAPDH, KIF11, CTSW, CD38, YWHAE, MCM4, H2AC14, NFKBIA, GBP1, TUBB, NUSAP1, ATP5F1C, PSMB3, TXN, MCM5, LTB, SBDS, HMGB1, TMPO, UCP2, KLRB1, H4C3, PCNA, H1-4, CAPZB, ATP5PB, ZFP36L2, PTTG1, NUDT1, KLF6, ID2, TSC22D3, MACROH2A1, SMC2, HMGB2, IFI16, CLSPN, H3C2, ANP32B, ATAD2, SYNE2, ATP5F1A, HELLS, ANXA2, ERH, SUB1, RPL9, BTG1, ATP5MF, RPS27, CENPF, GNLY, HNRNPA2B1, NUCKS1, TYROBP, CENPW, CARHSP1, SNRPD1, USP1, ARPC1B, IL7R, H1-5, MCM3, MT1E, CD27, MYBL1, TOB1, PCLAF
Column: 41591_2020_799_MOESM3_ESM.xlsx-Supplementary_Table_10_2-Unnamed_5
Caption: known lineage markers and previously published datasets (Extended Data Fig. 1e,f and Supplementary Table **3**)  Supplementary Tables 3–10

Genes (207): HSP90AA1, CD27, SIVA1, TYROBP, XCL2, NUCB2, KIF11, TXK, GPR183, TMSB4X, IL16, SESN3, HNRNPA2B1, FOXP1, GMNN, LDHA, CCT5, DUSP2, DNAJC9, HSP90AB1, ANP32E, CD247, CD8B, PBXIP1, SMC2, MKI67, NFKBIA, TCP1, PRF1, HNRNPD, PTTG1, CENPE, MCM2, TCF7, HSPD1, KLRB1, H2BC9, TPX2, CKS2, CTLA4, BHLHE40, SEPTIN6, ISG20, RGS1, CST7, TPI1, H2AC8, DNAJB1, DUT, GZMH, CCL4, H2AZ1, NASP, TXN, H2AC17, CNN2, PRDX1, FCER1G, IFI44L, HMGB1, DGKA, DDIT4, PRKDC, CMC1, NUSAP1, H2AC11, FBXO5, EIF2AK2, SLBP, CLDND1, BRCA2, IFITM3, ADGRG1, TGFBR3, HMGA1, HNRNPF, PDCD4, APLP2, RHOC, IL7R, RRM1, NOSIP, GZMK, H4C5, PLAC8, CDKN3, SPTBN1, AQP3, SRSF1, CTSW, IFNG, H2AC16, ENO1, TTC38, S100A6, PCNA, MCM3, H1-3, YWHAE, HMGB2, S1PR5, DDX39A, ASPM, TYMS, IFITM1, NKG7, SPOCK2, KLRF1, CD8A, H4C3, FAM111B, LIMS1, GSTP1, TUBA1B, CBX3, PAICS, FGFBP2, C1QBP, ATAD2, HOPX, RAN, CD7, FEN1, MCM4, CD63, H1-4, SMC4, CDCA7, H2AC20, GNPTAB, SVIP, SORL1, MAP3K8, HNRNPAB, NME1, TXNDC17, DTL, KLRC1, LTB, TOP2A, CCNA2, H1-2, SNRPG, CCR7, PRIM1, FANCI, PIK3IP1, GAPDH, H2AC14, H1-5, MCM7, USP1, HMMR, CLSPN, STMN1, CENPU, CBX5, TUBB, IFITM2, ANP32B, NUCKS1, MAD2L1, HAT1, H2AC12, CENPF, CCT6A, CDK1, LGALS3, JUN, CCL5, HELLS, MCM5, TMPO, LMNB1, DLGAP5, GZMB, EFHD2, SMC3, RANBP1, PTMA, KLRD1, RIPOR2, CENPW, EIF4A3, SMC1A, HSPE1, TNFAIP3, H3C2, MCM6, TK1, ALYREF, TXNIP, RCAN3, SPON2, FCMR, LEF1, GNLY, IL2RB, DEK, BIRC5, CLEC2B, FCGR3A, MGST3, ZFP36, CD28, PCLAF, RRM2
Column: 41591_2020_799_MOESM3_ESM.xlsx-Supplementary_Table_10_4-Unnamed_6
Caption: known lineage markers and previously published datasets (Extended Data Fig. 1e,f and Supplementary Table **3**)  Supplementary Tables 3–10

Genes (14): NCOR2, LEF1, LDHB, LTB, AIF1, IL7R, CCR7, CD27, CD8B, MYC, COTL1, RGS10, RCAN3, CD8A
Column: 41591_2020_799_MOESM3_ESM.xlsx-Supplementary_Table_10_5-Supplementary_Table_10
Caption: known lineage markers and previously published datasets (Extended Data Fig. 1e,f and Supplementary Table **3**)  Supplementary Tables 3–10

Genes (59): CTSD, STARD3NL, FGFBP2, SPON2, APMAP, HSH2D, RAP1B, SH2D1B, CEBPD, TYROBP, IFITM1, CCL4, MYO1F, SRGN, DDIT4, CST7, ID2, IFITM2, IL2RB, FCER1G, JAK1, CD247, CCND3, IGFBP7, GZMB, GZMA, CD63, PTPN12, GPR65, KLRF1, ABHD17A, AKR1C3, CD160, PRSS23, CLIC3, HOPX, CX3CR1, IFITM3, PRF1, MYOM2, KLRB1, EFHD2, RHOC, PLAC8, FCGR3A, CTSW, GNPTAB, GPATCH8, CD7, CHST2, ALOX5AP, NKG7, TTC38, TXK, C1orf162, KLRD1, TCF25, MBP, GNLY
Column: 41591_2020_799_MOESM3_ESM.xlsx-Supplementary_Table_10_5-Unnamed_2
Caption: known lineage markers and previously published datasets (Extended Data Fig. 1e,f and Supplementary Table **3**)  Supplementary Tables 3–10

Paper: PMC7237067 (part 4 of 4)
